Source: Rummagene, which extracts columns of genes from supplementary tables. Genes are given as human symbols even where the study used another organism, and not in the table's order.

Genes (819): A1CF, ABCA6, ABCA7, ABCB5, ABCC4, ABCD1, ABI3, ABL1, ACAN, ACAT1, ACD, ACKR4, ACSBG2, ACTN2, ADAM7, ADAMDEC1, ADAMTS10, ADAMTS6, ADAMTS9, ADAMTSL5, ADCK1, ADCK5, ADCY5, ADGRF3, ADH4, AGAP5, AGBL1, AGTR1, AGTR2, AHNAK, AKAP5, AKT1, ALDH1L1, ALDH4A1, ALDH6A1, ALG13, ALG6, ALK, ALKAL1, ALMS1, ALOXE3, ALPK1, AMER3, AMPD2, ANO2, ANO8, AP3B2, APBA3, APBB1IP, APOB, APOBEC2, AQR, ARHGAP20, ARHGEF12, ARHGEF16, ARHGEF17, ARHGEF3, ARID3C, ART5, ARX, ASIC4, ASPHD1, ATAD3A, ATAD3B, ATG2B, ATG4B, ATP13A2, ATP13A3, ATP1A2, ATP7A, ATRX, ATXN7L3, AXIN1, BAG5, BAHCC1, BBS9, BCAT1, BCL6, BCL6B, BEGAIN, BOD1L1, BPIFA2, BRD4, BRPF3, BTAF1, BTBD17, BTBD2, C10orf67, C11orf65, C18orf63, C1orf198, C5orf24, C6, C8orf58, C9orf153, CABP1, CABP5, CACNA1A, CACNA1C, CACNA1D, CACNA1E, CACNA1G, CACNA1S, CACNA2D2, CACNB4, CACTIN, CADPS, CAMK1D, CAPN1, CASP7, CASZ1, CBFA2T2, CBX4, CCDC138, CCDC144A, CCDC149, CCDC171, CCNE2, CD19, CD46, CDCA7, CDH11, CDH18, CDH2, CDH3, CDH6, CDK13, CDK5RAP2, CDK8, CENPF, CENPH, CEP76, CERT1, CFAP52, CFAP57, CFAP65, CHAF1A, CHAMP1, CHCT1, CHD2, CHERP, CHPT1, CHRM2, CHRNA3, CHRNA5, CHST12, CHST5, CIC, CILP2, CLDN22, CLEC4F, CLIC3, CLSPN, CNBD2, CNGB1, CNIH3, CNNM1, CNTN3, CNTNAP5, COL15A1, COL6A1, COL6A3, COL6A5, COPB2, CPA3, CPAMD8, CPNE3, CPNE4, CRB1, CS, CSHL1, CSMD2, CSMD3, CT47B1, CTHRC1, CTNS, CWC22, CXCR2, CYP3A7-CYP3A51P, CYP4Z1, DAB2, DACT3, DAP, DAZAP1, DBN1, DCAF12L2, DCAF15, DCC, DCHS1, DCP1A, DCTN1, DEFB125, DENND2D, DENND4C, DGKD, DIAPH1, DIP2C, DMD, DMPK, DNAH14, DNAH7, DNAH9, DNAJB12, DNAJB8, DNHD1, DNMBP, DNMT3A, DOCK10, DOCK5, DOCK6, DOCK7, DPY19L1, DPYSL3, DRC2, DRC7, DROSHA, DST, DYM, DYNC1H1, ECM2, ECPAS, EFCAB5, EFHB, EFHD1, EGFR, EHMT1, EIF2AK4, EIF4G3, ELAPOR1, ELAVL2, ELK1, ELOVL1, ELP2, EMP3, EPHA6, EPHA8, EPS8L1, EPX, ERBIN, ERCC3, ESPL1, EVI5, EXO1, FAAH, FAM169A, FAM171A2, FAM194C, FAM228A, FAM47B, FASTKD1, FBLN2, FBXL22, FBXL3, FBXO46, FCGBP, FCMR, FEM1B, FEM1C, FGA, FKBP15, FLOT2, FN1, FNDC3B, FOXF1, FOXM1, FOXN4, FREM2, FRMPD4, FRYL, FSCN3, FSIP2, FTHL17, FTSJ3, FZD8, GABRA6, GABRE, GABRQ, GALC, GBF1, GEMIN2, GFRA2, GIPC3, GLB1L2, GLI3, GLRB, GMEB2, GNS, GOLM1, GOLM2, GP1BB, GPR157, GPR50, GPRIN1, GPSM1, GRAP2, GREB1L, GRID2, GRIK5, GRIN2B, GRIP2, GRIPAP1, GSPT1, GTF3C5, GYPA, H2AC11, H2AC8, H3C7, H4C6, HACE1, HACL1, HBG2, HCAR3, HELZ, HEPACAM2, HIPK3, HJURP, HK3, HNRNPA0, HNRNPM, HOXB3, HPCAL1, HSPG2, HTR2C, HTR3E, IFT172, IGSF21, IL12RB1, IL17RC, IL17RD, IL18RAP, IL1A, IL1RAPL1, IL24, IL34, IL6ST, IL7R, INO80B, INSL5, INTU, IP6K3, IQCN, IQSEC1, IQSEC2, ITIH6, ITPR3, JAK1, KAT6B, KATNAL2, KATNIP, KCNA7, KCND3, KCNF1, KCNJ10, KCNJ15, KCNK9, KCNN4, KCNS3, KERA, KHK, KIAA0586, KIAA1210, KIAA1217, KIAA1614, KIF18A, KIF21B, KIT, KLHL18, KLHL34, KLHL35, KMT2C, KRIT1, KRT13, KRT6C, KRT74, KYNU, LAMA1, LAMA2, LAMA3, LAMC1, LAMP3, LCK, LCN10, LEMD3, LHCGR, LIAS, LIN54, LIPE, LONP1, LONRF1, LPAR4, LPIN3, LRP2, LRPPRC, LRRC52, LRRC73, LRTM3, LSG1, LTB4R, LTBP4, LURAP1, LUZP4, LZTS2, MACF1, MAGEC1, MAGEL2, MAGT1, MAML1, MAN1C1, MAN2A1, MAP1A, MAP1S, MAP4K3, MARK3, MAST3, MAT2A, MBTPS1, MCCC2, MCF2L, MCM3AP, MCTS1, MFAP5, MFN2, MFSD2A, MIER2, MINK1, MKRN2, MLH3, MPL, MPP1, MRGPRX1, MROH2A, MRPL43, MRPS9, MRTFA, MST1, MT3, MTHFR, MTM1, MTRR, MUC19, MUC5AC, MYBBP1A, MYCBP2, MYF5, MYH1, MYH13, MYLK, MYO15A, MYO1F, MYO5C, MYO7A, MYO7B, MYPN, MYT1L, NAALAD2, NAV2, NCCRP1, NCOA3, NCOA6, NDFIP2, NEFM, NEK1, NEK2, NELFA, NEMF, NF2, NHSL2, NID2, NIPAL3, NLRP11, NLRP12, NLRP14, NLRP8, NMUR1, NOD1, NOS2, NPBWR1, NPC1, NPIPB15, NR4A1, NRAP, NSD1, NT5C1A, NUDT9, NUP133, NUP210L, OBSCN, ODF2L, ODR4, OGT, OMP, OPA1, OPLAH, OPN3, OR13C8, OR13G1, OR1A1, OR2A25, OR2G2, OR4C6, OR52E8, OR5D13, OR5D14, OR5K4, OR5W2, OR6S1, OR7C2, OR8H2, ORC5, OSBPL11, OTOG, OTP, OTUB1, OTUD6B, OTUD7B, OXNAD1, OXTR, PAAF1, PAK1IP1, PAM, PAPPA2, PCCA, PCDH1, PCDH17, PCDHA5, PCDHB12, PCDHGA11, PCNX3, PCSK4, PCSK5, PDGFRA, PDILT, PDXDC1, PEG3, PELI1, PFKFB1, PGD, PGLYRP3, PGM1, PHF6, PHYKPL, PI16, PIF1, PIGQ, PIK3CD, PITPNM3, PKDREJ, PKN2, PLA2G4C, PLCB2, PLEKHG4B, PLEKHH2, PLVAP, PLXNB1, PMM1, POLL, POLN, POLRMT, POM121L12, POMGNT2, POU3F2, PPFIA2, PPL, PPP1R13L, PPP5C, PRAMEF19, PROM2, PROSER3, PRPF19, PRRC2C, PRX, PSME2, PTCHD4, PTPRS, PXK, QRICH2, RAB33B, RAB3GAP1, RABL3, RAG1, RASA1, RASAL3, RASD2, RB1CC1, RECQL4, RET, RFPL4AL1, RGS7, RHOBTB2, RHOXF2B, RIGI, RIN1, RIPK1, RIPK4, RLIM, RMND5B, RNF144B, RNF157, RNF20, ROBO2, RPA3, RPE65, RPF1, RPL13A, RPRD2, RPTN, RPTOR, RTL4, RYR1, SACK1E, SACS, SAMD3, SANBR, SATB1, SATB2, SCAI, SCAP, SCN10A, SDE2, SEC13, SEC14L3, SEC16B, SELP, SEM1, SEMA3B, SEMA5B, SERINC2, SFXN5, SGIP1, SH2B3, SH3D19, SH3KBP1, SH3RF2, SHOC1, SI, SIGIRR, SLC13A3, SLC19A1, SLC22A17, SLC26A7, SLC2A3, SLC34A3, SLC35B1, SLC35B4, SLC37A3, SLC38A2, SLC41A3, SLC44A1, SLC44A2, SLC6A7, SLC7A14, SLC9A3, SLC9C2, SMAD2, SMC1B, SMOC1, SMUG1, SNORC, SNRPN, SNX22, SOAT1, SORBS3, SOS1, SOS2, SOX1, SOX9, SPATA21, SPATS2, SPG11, SPOCD1, SPRED2, SPTBN1, SQOR, SREBF1, SRPK3, SRRM1, SSB, ST8SIA2, STEAP1B, STXBP1, SUSD1, SVEP1, SWI5, SYBU, SYDE2, SYN1, SYT9, SYVN1, TACC2, TAF2, TBC1D12, TBC1D22A, TBC1D4, TBX1, TBX20, TDRD9, TECPR1, TENM1, TENM2, TENM3, TEP1, TERB1, TFAP2A, TFF2, TGM5, THOC6, TIMM44, TLL2, TMC2, TMEM121, TMEM171, TMEM178B, TMEM184A, TMEM63C, TMEM68, TMPPE, TMTC3, TNC, TNFAIP2, TNFRSF11A, TNRC6A, TONSL, TOP2B, TOR1AIP2, TP53, TPRKB, TRAM1L1, TRIM56, TRIM71, TRIML2, TRMT1, TRMT13, TRMT61B, TRPC7, TRPS1, TRRAP, TSGA13, TSPAN9, TSPEAR, TTC7B, TTF1, TTF2, TTI2, TTLL1, TTLL3, TTN, TWF2, UBA6, UBE3A, UBE3C, UBE4A, UBR1, UBR4, UFL1, UGT3A2, UIMC1, ULK4, UNC5CL, UPP2, URB2, URGCP, UROS, USH2A, USO1, USP24, USP31, USP35, USP40, USP49, VAPA, VCAN, VPS16, VSIG1, VSTM2A, VWA3B, VWF, WBP2, WDFY4, WDHD1, WDR87, XAB2, XKR4, XRCC1, ZBED1, ZBTB2, ZBTB7C, ZER1, ZFC3H1, ZFHX2, ZFHX4, ZHX2, ZIC5, ZMYM4, ZNF12, ZNF148, ZNF17, ZNF181, ZNF22, ZNF354A, ZNF384, ZNF407, ZNF469, ZNF486, ZNF521, ZNF551, ZNF587, ZNF609, ZNF641, ZNF71, ZNF711, ZNF729, ZNF761, ZNF80, ZNF844, ZNF850, ZPLD1, ZSCAN1, ZSWIM9, ZWINT
Column: PATH-248-41-s008.xlsx-Supplementary_Table_S3_0916_RC-Unnamed_6
Caption: somatic mutations, 267 were synonymous and 994 were non‐synonymous mutations (see supplementary material, Table **S3**)  Table S3. Full list of somatic mutations identified in each lesion  Click here for additional data file

Paper: PMC6618168
